Paper: PMC4485860
Source: Rummagene, which extracts columns of genes from supplementary tables. Genes are given as human symbols even where the study used another organism, and not in the table's order.

Column: 12885_2015_1492_MOESM5_ESM.docx-0-Impor_genes
Genes (6): PLPP2 ITGA4 GDF15 AXL SPRY2 DAB2

Column: 12885_2015_1492_MOESM5_ESM.docx-2-Impor_Genes
Genes (5): LYN HMMR LGR5 SLC34A2 DUSP6
